Paper: PMC10979206
Gene lists read by software from the paper's tables and supplementary files (Rummagene). Names were converted to human gene symbols, whatever the organism studied; row order is not kept.

Column: mmc2.xlsx-Sheet1-gene
Genes (62): SLA LCP1 LCK DENND2D HCLS1 LBH CD3G CXCR4 TIGIT CYTIP CD8A CD53 ARHGDIB KLRK1 SERPINB9 LAPTM5 TRAF3IP3 TNFRSF1B TMSB4X TBC1D10C TNFRSF9 CCND2 HCST HLA-DRB5 CD52 HAVCR2 ARHGAP9 PTPRC CD69 LSP1 ITM2A KLRD1 HLA-DRA RAC2 CORO1A CLEC2D PTPRCAP STK17B SRGN IKZF3 CD3D HLA-DRB1 GMFG IL2RG CD2 CD27 EVI2B PRKCH CRIP1 IL32 CCL5 CD37 ITGB2 TNFAIP3 CD3E ARHGAP15 NKG7 PTPN7 PDCD1 ZAP70 CST7 EVI2A

Column: mmc3.xlsx-Sheet1-gene
Genes (412): IL18BP SH3BGRL3 ANGPT2 ATP2A3 GBP5 AOAH LSP1 HLA-F PHLPP1 HCLS1 HLA-DMA YES1 ITGAL TIPE2 HCK SIRPG FCMR HSD3B7 CD5 NCF1 LAIR1 SOX4 IL10RA ALOX5AP FGD3 TNFRSF18 LYL1 JAG1 UBA7 ZNF853 CD3G CD3D MZB1 ARRDC3 LY86 CD40 ITGB2 CYTIP AKNA CCL5 TMC8 ARHGAP42 RRAS PARP14 CD27 BST2 ALOX5 IFI44L HLA-DRB5 TAGAP SEPTIN1 SLC15A3 LTB CD274 PSMB9 TMSB10 PLEK TYMP CD37 CAPG HLA-DQA1 XCL2 UNC13D PSME1 MFNG IL2RB PTPN7 GLIPR2 DOK2 CAVIN3 IFNG SNX20 GIMAP4 PLA2G2D TBX21 CXCL16 SASH3 LAPTM4B PYHIN1 HLA-DOA EPSTI1 UBD ARHGAP9 PLAAT4 GADD45B CCL8 SLC49A3 FBP1 CCL19 SLAMF6 INPP5D PTGFRN B2M LCP2 TIGIT DUSP2 FCGR1A PTPRC RCBTB2 ABCD1 HMCN1 TRIM22 PTPN12 S100A11 OR2I1 CXCL10 GBP2 SERPINA1 SLA2 CYBB PTPN6 HLA-DMB WWTR1 TOX2 SHISA2 PNMA2 GZMH SESN3 PRKDC TRIM69 PTPRZ1 RHOG GPR180 SELENOM CALHM6 APOBEC3G IL21R CXCR6 RASAL3 HLA-DOB CCDC88B UBE2L6 MPEG1 BIN2 STAT1 BTN3A3 SPI1 SUSD3 CXCL11 CD96 ARHGDIB GZMM TRAF1 LGALS9 CTSZ LGALS1 C1QB OAS2 GDF11 DENND1C ACAP1 TNFRSF1B FCGR3A ENAH PIM2 PSMB8 NLRC5 FGR ZAP70 PNMA8A FCER1G ARHGAP45 UCP2 NFAM1 SECTM1 APOL2 TMEM176B C16orf54 MVP SLC1A1 GIMAP7 IRF1 CYTH4 IFITM1 DHX58 PDCD1 RASSF4 GIMAP6 NID1 TAP2 KCNK2 CYBA ADA2 APOL1 GZMA GALNT1 TRIM21 CCR5 S1PR4 IKZF3 ABI3 PXDN ADAMDEC1 WAS LAMC1 OLFM1 C1QC HELZ2 TRPV2 HTRA3 IFI6 IL32 C19orf38 SOCS1 CCL4L2 ERAP2 IL12RB1 SYTL3 TNFSF13B CCR7 APOL4 DAGLA NOTCH2 BATF2 ZNF532 IL15RA TNFRSF9 TMEM176A BATF TWSG1 CSF1 SMO APBB1IP TRPM2 NCKAP1L HLA-G TAPBP HAVCR2 HLA-A SH2D2A MAP4K1 ZC3HAV1L KLHDC7B CD4 IFI27L2 NFKB2 LAG3 HCST DEF6 LCP1 SELPLG TMSB4X FBXO6 LRATD2 CD48 CRISPLD1 HSH2D CTSW HCFC1R1 CD7 CD6 UBASH3A HLA-DQA2 KIR2DL4 GZMK GPX1 CD86 TMEM119 PARP12 LYZ CIITA SERPING1 SLC7A7 C3orf70 HLA-DPA1 HLA-DRB1 CXCL13 CD2 C1orf162 PAPSS2 FKBP14 RENBP APOL3 FMN1 CD8A CD14 IGLL5 CD247 CFD FOLR2 GPR37 GZMB PRF1 CD52 IKZF1 IFI35 LAPTM5 IDO1 SPOCK2 GBP1 LRRC25 OASL SAMD9L TNFAIP2 GALM ARHGAP30 CD74 CD3E FAM78A RGS10 C3 CXCR3 FMNL1 CCL4 ARHGAP4 PLOD2 SOX5 IRF7 ZNF683 SPN COMTD1 HLA-DQB2 LILRB2 VAV1 TBC1D10C CCN5 SIGLEC1 APOL6 TAP1 PILRA CALD1 SLA SKAP1 OPTN RBPMS2 ETV7 GNLY MYO1G RNASE6 HLA-DQB1 NCF4 TREM2 C1QA CST3 EVI2B LCK XYLT1 GMFG NKG7 IFI27 VAMP5 HLA-C SELL JAK3 SLAMF8 OAS1 IL4I1 GOLIM4 PSTPIP1 SH2D1A FASLG IFIT3 CST7 JCHAIN PCED1B MS4A6A LGALS2 SEPTIN6 LST1 PDGFD CCDC69 PSMB10 IL2RG CTSS CSF1R TYROBP CARD11 IRF8 HLA-DRA HLA-E CD79A FPR3 CD53 MYO1B LILRB4 VSIG4 SIGLEC10 RAC2 GBP4 CXCL9 CD8B CD72 LGALS3BP TFRC OAS3 CIMAP1B SLC2A6 HAPLN3 CORO1A WARS1 FUOM APOBR SLC25A28 HLA-B USP18 PARVG MYO1F VANGL2 FOXP3 PGAP1 TTYH1 AIF1 CCL3 PSME2 SIT1 C2 HLA-DPB1 CCDC85B EBI3 ISG15 SMARCA1 CPNE8

Column: mmc4.xlsx-Sheet1-gene
Genes (30): NOTCH2 CTSW PAPSS2 MVP ZC3HAV1L HLA-DQB1 NFKB2 HAPLN3 PNMA8A NKG7 APOBR CXCR3 TTYH1 LTB PXDN HLA-B TAPBP CCL3 DENND1C HLA-DPB1 HLA-DQA1 HLA-G CD74 TRPV2 CCL5 CCL4 GNLY CST7 VANGL2 ANGPT2

Column: mmc5.xlsx-Sheet1-symbol
Genes (6): HLA-G PXDN PAPSS2 HLA-DQA1 HLA-B DENND1C
